Paper: PMC11385372
Gene lists read by software from the paper's tables and supplementary files (Rummagene). Names were converted to human gene symbols, whatever the organism studied; row order is not kept.

Column: pr4c00400_si_004.xlsx-DLD1_vs_con-Gene_names
Genes (410): A1CF, A2M, ABCB10, ABCF3, ABHD14A-ACY1, ACAD11, ACAT2, ACSL4, ACYP1, ADA, ADAMTS13, ADAMTS2, ADAMTSL4, ADGB, ADSS1, AGPAT5, AGT, AKR1A1, ALDH1B1, ALDH7A1, AMPD3, ANKS1A, ANO6, ANP32A, ANXA2, ANXA3, ANXA8, APLP2, APOA1, APOB, APOE, APOH, APOM, APP, ARFGAP3, ARIH2, ARPC1B, ASAH1, ATF6, ATP1B1, ATP2B1, ATP5IF1, ATXN3, AURKB, AZU1, BAHCC1, BAIAP3, BASP1, BCAM, BCL2A1, BDH2, BIN2, BKGD, BLVRB, BPGM, BRD3, BRD9, BSPRY, C4B, C5AR1, CACYBP, CALR, CARD9, CBR3, CCDC175, CCL5, CCR1, CCT6B, CD300A, CD44, CDKN1A, CEBPA, CFD, CHI3L1, CHMP2B, CIB1, CISD2, CKAP4, CLTB, COL12A1, COL1A1, COMP, CRABP1, CRIP1, CRYBB1, CST3, CTSB, CTSD, CYB5A, CYBB, DAP, DBN1, DCAF12, DDAH2, DGKQ, DHRS12, DHRS7, DHX58, DMKN, DMRTA2, DNAJC1, DNASE2, DOT1L, DPYSL2, EBI3, ECHDC3, EEF1A2, EGFL7, EHD1, EIF4A1, EIF4A3, EIF4E2, EMG1, EPB41L1, EPHX2, EPPK1, EPSTI1, ERCC2, ERO1B, EYA3, F11R, F13A1, F2, FADS2, FAM114A1, FAM162A, FAM193B, FAR1, FARP1, FBLN1, FCGR2C, FCGRT, FDFT1, FGB, FLG, FMNL1, FN3K, FOSL2, FSCN1, FTL, G6PD, GALM, GARNL3, GBP1, GBP2, GEMIN2, GFPT2, GGCX, GPA33, GPATCH3, GPNMB, GTPBP2, GTSF1, H2AZ2, HBA2, HBB, HELZ2, HEXA, HGF, HGFAC, HGH1, HK3, HLA-DRA, HLA-DRB5, HMGCS1, HOMEZ, HSD11B1, HSD17B7, HSPE1, HSPG2, HVCN1, HYAL3, IAH1, ICAM1, IFI44, IFI44L, IFIT1, IFIT2, IFIT3, IGFBP3, IGFBP7, IGSF1, IKZF1, IL1B, IRF7, ISG15, ITGAL, ITIH2, ITIH3, ITIH4, JCAD, JUN, JUNB, KANK3, KCTD10, KDM2B, KDM5A, KIAA1217, KLHL33, KY, LAMA4, LAMTOR1, LCP2, LDHD, LGALS9, LILRB2, LILRB4, LMNA, LRP8, LRR1, LRRC25, LSS, LTV1, LYN, LYRM1, LZIC, MACROD1, MAFF, MAGEB2, MAGI3, MAML2, MANF, MAP4K1, MARK1, MAX, MBP, MCEMP1, MCM6, MCTP1, MGST3, MIF, MMAB, MOCS3, MPC1, MPI, MRPL30, MRPS10, MS4A14, MT1F, MTCL2, MTF1, MTSS1, MUC16, MVP, MYDGF, MYH4, MYO1E, MYOF, NAGK, NCAM2, NCOA2, NDRG1, NDRG3, NDUFA6, NES, NHERF1, NIP7, NME3, NOA1, NOD1, NPC2, NRDC, NRP1, OASL, OBSCN, OLIG2, P2RY2, P3H3, P4HA1, PABIR1, PAIP1, PALLD, PALM, PARP1, PARP4, PARP9, PCGF5, PDCD4, PDE1B, PDIA4, PDIA5, PFDN2, PFKFB4, PHACTR3, PHF11, PHYH, PIK3AP1, PIK3R2, PLCH1, PLEC, PLG, PLIN2, PLOD2, POLR2K, POSTN, PPIH, PPIL3, PPP1R18, PPT1, PRAF2, PRAM1, PRDX5, PRDX6, PRKCSH, PRKRIP1, PRMT1, PROCR, PRRC1, PRSS1, PRXL2A, PSAT1, PSME3, PTGFRN, PTPRF, PUM1, PVR, PYCR1, PYCR2, QPRT, QSOX1, RAB34, RAB44, RAPGEF5, REXO2, RFC1, RFTN1, RIDA, RIGI, RIN3, RNF5, RPF2, RPL14, RPL18A, RPL35, RPL35A, RPS26, RPS7, RSAD2, RUFY1, S100A10, S100A8, S100A9, SAMHD1, SAR1A, SCD, SCRN2, SDC4, SELENOH, SENP7, SEPTIN3, SEPTIN5, SERPINB10, SERPINE2, SET, SFXN4, SH2D3C, SLC12A7, SLC23A1, SLC38A12, SLC39A7, SLC4A2, SLC75A1, SLC7A5, SMYD2, SOD2, SP100, SP8, SQLE, SRC, ST14, STING1, STMN1, SV2A, SVIL, TACC2, TACC3, TCEAL5, TDO2, TET2, THBS1, TIGAR, TIPRL, TMEM143, TMEM263, TMOD2, TNFAIP8, TNS3, TNS4, TOR1B, TPX2, TRIM22, TRPT1, TXN, TYMP, UBE2G2, UBL5, UNC93B1, UPP1, USP7, UTP6, VAMP4, VAT1, VIM, VTN, VWA5A, WDFY2, WDR27, YIPF5, ZBTB10, ZNF512B

Column: pr4c00400_si_004.xlsx-HCT8_vs_con-Gene_names
Genes (621): A1CF, AAGAB, AAMDC, ABCB10, ABHD14A-ACY1, ABRACL, ACAD11, ACAT2, ACCS, ACSF2, ACSL4, ACYP1, ADA, ADAMTS13, ADAMTS2, ADAMTSL4, ADGB, ADSS1, AGPAT5, AGT, AK2, AKR1A1, ALDH7A1, AMPD3, ANKS1A, ANLN, ANO6, ANP32A, ANXA2, ANXA7, ANXA8, APC, APLP2, APOA1, APOB, APOBEC3G, APOE, APOH, APOM, APOOL, APP, ARFGAP3, ARID4B, ARL15, ARL8A, ARPC1B, ASAH1, ASF1B, ATF6, ATG13, ATP2B1, ATP5IF1, ATP8B4, ATXN3, AURKB, AZU1, BAHCC1, BAIAP3, BASP1, BCAM, BCAR1, BCL2, BCL2A1, BDH2, BIN2, BKGD, BLOC1S2, BOLA2B, BRD3, BRD9, BRIX1, BRK1, BST1, C16orf86, C5AR1, CA2, CACYBP, CALR, CBR3, CCDC175, CCDC85C, CCL5, CCNA2, CCR1, CCT6B, CD300A, CD38, CD58, CD93, CDC42, CDKN1A, CEBPA, CEP135, CFAP298, CFD, CFDP1, CGAS, CHCHD2, CHI3L1, CHMP2B, CIB1, CISD2, CKS1B, CLIC6, CLINT1, CLTB, CMPK2, CNN3, COL12A1, COL1A1, COPS7B, COPZ1, COX6C, COX7A2, COXFA4, CR1, CRABP1, CRELD2, CRIP1, CRYBB1, CSRP1, CST3, CTSB, CTSC, CTSG, CUEDC2, CYB5A, CYP1B1, DAG1, DAP, DCTPP1, DCXR, DDT, DENND1C, DFFA, DGKQ, DGLUCY, DHRS12, DHRS7, DHX37, DHX58, DIABLO, DMKN, DMRTA2, DNAJC1, DOT1L, DPYSL2, DTNBP1, EBI3, ECHDC3, ECSIT, EED, EEF1A2, EGFL7, EHD1, EIF4A3, EIF4E2, EMG1, EOGT, EPB41L1, EPHX2, EPPK1, EPS15, ETFA, EXOSC2, F10, F11R, F13A1, F2, F5, FADS2, FAF1, FAHD2A, FAM114A1, FAM162A, FAM193B, FAR1, FARP1, FBXO30, FCGR2C, FCGRT, FDFT1, FGB, FKBP1A, FKBP5, FKBP8, FKBP9, FKBPL, FLG, FN3K, FOSL2, FOXD1, FRMD5, FSCN1, FTL, FYTTD1, G6PD, GBP1, GBP2, GCA, GCHFR, GEMIN2, GEMIN8, GFPT2, GGA2, GGACT, GGCX, GID8, GNG5, GNPDA2, GORASP2, GPATCH3, GRN, GSN, GTPBP2, GTPBP4, GTSF1, H1-0, H1-10, H2AZ2, H3-3B, H3-7, HBA2, HBB, HDGF, HEBP2, HELZ2, HEXA, HGFAC, HIBADH, HLA-DRA, HLA-E, HMGCS1, HNRNPD, HOMEZ, HSD11B1, HSPB1, HSPE1, HVCN1, HYAL3, IAH1, ICAM1, IDH3G, IDI1, IFI16, IFI44, IFI44L, IFIT1, IFIT2, IFIT3, IFIT5, IFT27, IGFBP2, IGFBP3, IGFBP7, IKBIP, IKZF1, IL1B, IL4I1, ILRUN, INA, IRF7, IRF8, ISG15, ITGAL, ITIH2, JPT1, JUN, JUNB, KANK3, KCTD10, KDM2B, KDM5A, KIAA0930, KIAA1217, KLHL33, KRT16, KY, LACC1, LAMA4, LAMTOR1, LCP2, LDHD, LILRA2, LILRB4, LMAN1, LMBRD2, LMNA, LPCAT1, LRCH1, LRP8, LRR1, LSM1, LSS, LYN, LYRM1, LYZ, LZIC, MACROD1, MAFF, MAGEB2, MAGI3, MAML2, MANF, MAP3K7, MAP4K1, MAT1A, MAX, MBP, MCEMP1, MCTP1, ME1, MEMO1, MIEF1, MIF, MMAB, MMACHC, MOCS3, MPC1, MPI, MPRIP, MPST, MRC2, MRPL18, MRPL30, MRPS10, MS4A14, MT1X, MTCL2, MTF1, MTF2, MTFR2, MTHFD2, MTSS1, MUC16, MVB12A, MVK, MVP, MX2, MYH4, MYO1E, MYOF, NAGK, NAMPT, NAP1L1, NAP1L4, NCAM2, NCOA2, NDRG1, NDRG3, NDUFA6, NDUFA8, NDUFAF7, NDUFV3, NEK6, NES, NHERF1, NIBAN2, NIFK, NIP7, NME3, NOA1, NOC3L, NOD1, NPC2, NRP1, NSA2, NUCB2, NUDT1, OAS1, OAS2, OAS3, OASL, OBSCN, OLIG2, ORC6, OXR1, P2RY2, P3H3, P4HB, PABIR1, PAIP1, PAK4, PALLD, PALM, PARK7, PARP1, PARP10, PARP4, PARP9, PCGF5, PCLO, PDLIM4, PEBP1, PFDN2, PFDN6, PGLS, PHACTR3, PHF11, PHPT1, PHYH, PIK3AP1, PIK3R2, PIN4, PITHD1, PKMYT1, PLA2G4A, PLD3, PLEC, PLEKHO2, PLG, PLIN2, PLXND1, PM20D2, PNO1, POLE3, POSTN, PPIH, PPIL3, PPM1G, PPP1R14B, PPP1R18, PPT1, PRAF2, PRAM1, PRDX5, PRDX6, PRKCSH, PRMT1, PROCR, PRSS1, PRTN3, PRXL2A, PSMB5, PSME3, PTGES3, PTGS2, PTK2, PTPN1, PTPN18, PTPRE, PTPRF, PUM1, PVR, PYCR2, QSOX1, RAB34, RAB3D, RAB44, RAC2, RACK1, RAD23A, RAD23B, RALGAPA2, RANBP1, RAPGEF5, RBBP4, RCSD1, REXO2, RFC1, RFTN1, RHBDF2, RIDA, RIGI, RIN3, RIPK2, RNASEH2A, RNASET2, RNH1, RPF2, RPGRIP1, RPL13, RPL13A, RPL17, RPL18, RPL18A, RPL19, RPL22, RPL24, RPL26, RPL28, RPL29, RPL34, RPL35, RPL35A, RPL7, RPP30, RPS11, RPS12, RPS26, RPS7, RPS8, RPS9, RRS1, RSAD2, RSL1D1, RUFY1, S100A10, S100A6, S100A8, S100A9, S100P, SAMD9L, SAMHD1, SATB1, SCD, SCRN1, SDC4, SDF4, SEC22B, SENP7, SEPTIN3, SERF2, SERPINB10, SERPINB8, SERPIND1, SERPINE2, SET, SFT2D2, SFXN4, SH2D3C, SH3BGRL, SKAP2, SKIC8, SLBP, SLC12A7, SLC1A4, SLC23A1, SLC30A1, SLC38A12, SLC39A7, SLC44A1, SLC4A2, SLC75A1, SMYD2, SNW1, SOD2, SORL1, SP100, SP110, SP8, SPC24, SQLE, SQOR, SRC, SRI, ST14, STAU2, STING1, STMN1, SUGP2, SUMO2, SV2A, TACC2, TACC3, TBCA, TBXA2R, TCEAL4, TCEAL5, TDO2, THBS1, TIGAR, TIMM9, TIMP3, TIPIN, TIPRL, TKFC, TLN2, TMEM143, TMEM205, TMEM263, TMOD2, TMT1B, TNFAIP2, TNFAIP3, TNFAIP8, TNS3, TNS4, TOR1B, TPM3, TPP1, TPX2, TRAF6, TRAPPC6A, TRIM22, TRPT1, TSLIG1, TTC1, TXN, TXNDC17, TXNDC5, TYMP, TYW5, UBE2N, UBE2R2, UBP1, UBXN7, UBXN8, UFM1, UNC93B1, UPP1, USP46, UTP6, VAMP4, VAPA, VARS2, VAT1, VCL, VIM, VSIR, VTN, WDFY2, WDR12, WDR27, WDR48, WDR82, YIPF5, ZBTB10, ZC3H12D, ZMIZ1, ZNF135

Column: pr4c00400_si_004.xlsx-HCT116_vs_con-Gene_names
Genes (512): A1CF, A2M, AAGAB, AAMDC, ABCB10, ABHD14A-ACY1, ABRACL, ACAD11, ACAT2, ACCS, ACSF2, ACSL4, ACYP1, ADA, ADAMTS13, ADAMTS2, ADAMTSL4, ADGB, ADSS1, AGPAT1, AGPAT5, AGT, AHNAK, AHSG, ALDH1B1, ALDH3B1, ALDH7A1, ALOX5AP, AMPD3, ANKS1A, ANO6, ANP32A, ANP32E, ANXA2, ANXA3, ANXA8, APLP2, APOA1, APOB, APOE, APOH, APP, ARF6, ARID4B, ARL8A, ARPC1B, ASAH1, ASF1B, ASRGL1, ATF6, ATP2B1, ATP5IF1, AZU1, BAHCC1, BAIAP3, BASP1, BCAM, BCL2, BDH2, BIN2, BKGD, BLVRB, BRD3, BRD9, BST1, C19orf25, C4B, C6orf120, CBR3, CCDC175, CCL5, CCR1, CD209, CD300A, CD38, CD58, CDC42, CEBPA, CEP135, CFD, CHCHD2, CHI3L1, CIB1, CISD2, CKAP4, CKB, CKS1B, CLIC6, CLTB, COL12A1, COL1A1, COMP, COX6C, COX7A2, COX7C, CPD, CR1, CRABP1, CRIP1, CRYBB1, CSRP1, CTSB, CTSC, CTSD, CTSG, CTSZ, CYB5A, CYP27A1, DAG1, DAP, DBN1, DCXR, DDT, DGKQ, DGLUCY, DHRS12, DHRS7, DHX58, DMKN, DMRTA2, DNAJC1, DNASE2, DOT1L, DPYSL2, EBI3, ECHDC3, EGFL7, EHD1, EIF4A3, EIF4E2, ELANE, EMG1, EPB41L1, EPHX2, EPPK1, EPS15, ERCC2, EXOSC2, F11R, F13A1, F2, F5, FADS2, FAM114A1, FAM162A, FAM193B, FAR1, FARP1, FBLN1, FCGR2C, FCGRT, FDFT1, FGB, FKBP8, FLG, FMNL1, FN3K, FOSL2, FOXD1, FRMD5, FSCN1, FTL, FUCA1, FUCA2, G6PD, GALC, GALM, GBP1, GBP2, GCHFR, GEMIN2, GGA2, GGACT, GLO1, GLUL, GORASP2, GPATCH3, GPNMB, GPX1, GPX4, GSN, GTF2A2, GTPBP2, GTPBP4, GTSF1, H1-0, H1-10, H3-3B, H3-7, HBA2, HBB, HDDC2, HELZ2, HERPUD1, HEXA, HGF, HGFAC, HIP1, HK3, HLA-DRA, HMGCS1, HMOX1, HNRNPD, HOMEZ, HPDL, HSD11B1, HSD17B7, HSPA1B, HSPE1, HVCN1, HYAL3, IAH1, ICAM1, IDH3G, IFIT1, IFIT2, IFIT3, IGFBP3, IKZF1, IL1B, IMPDH1, INA, IRF7, ITGB1, ITGB7, ITIH2, ITIH3, ITIH4, JCAD, JUN, JUNB, KANK3, KDM2B, KDM5A, KIAA1217, KLHL33, KRT2, KY, LAMA4, LAMTOR1, LASP1, LCP2, LDHD, LMNA, LPL, LRCH1, LRP1, LRP8, LRR1, LSM1, LSP1, LSS, LTF, LYN, LYRM1, LYZ, LZIC, MACROD1, MAFF, MAGEB2, MAGI3, MAML2, MAP4K1, MAX, MBP, MCEMP1, MCM6, MCTP1, MEMO1, MGST3, MIF, MLXIPL, MMAB, MMP9, MNDA, MOCS3, MPC1, MPI, MPRIP, MRC2, MRPL12, MRPL30, MRPS10, MS4A14, MT1F, MTCL2, MTF1, MTSS1, MUC16, MVK, MVP, MYH4, MYL6, MYO1E, NAP1L1, NAP1L4, NBEA, NCAM2, NCOA2, NDRG1, NDRG3, NDUFA6, NDUFA8, NDUFAF7, NDUFV3, NES, NHERF1, NIBAN2, NIP7, NOA1, NOD1, NPC2, NQO2, NRP1, NUDT1, NUPR1, NUS1, OASL, OBSCN, OLIG2, P2RY2, P3H3, P3R3URF-PIK3R3, P4HA1, PABIR1, PAIP1, PALLD, PALM, PARP4, PCGF5, PCM1, PDE1B, PDK1, PDLIM4, PFDN2, PFDN6, PFKFB2, PFKFB4, PGAM5, PGLS, PHACTR3, PHF11, PHKB, PHYH, PIK3AP1, PIK3R2, PIPOX, PKMYT1, PLA2G4A, PLAUR, PLCB2, PLEC, PLIN2, PLXDC2, PNKD, PNO1, POLR2K, POSTN, PPARD, PPIH, PPIL3, PPM1G, PPP1R14B, PPP1R18, PPT1, PRAF2, PRAM1, PRDX5, PRDX6, PREX1, PRKCSH, PRMT1, PRSS1, PRXL2A, PSAP, PSEN1, PSMB5, PSME3, PTGES3, PTGS2, PTK2B, PTPN1, PTPN18, PTPRE, PTPRF, PUM1, PVR, PYCR2, QPRT, RAB34, RAB3D, RAB44, RABAC1, RAC2, RACK1, RAD23A, RAD23B, RAPGEF5, RCSD1, REEP5, RFTN1, RIDA, RIGI, RIN3, RNASET2, RNH1, RPF2, RPL14, RPL18, RPL18A, RPL22, RPL35, RPL35A, RPP30, RPS12, RPS5, RPS7, RSAD2, RUFY1, S100A10, S100A6, S100A8, S100A9, S100P, SASH3, SCD, SCRN1, SDF4, SEC22B, SELENOH, SELPLG, SENP7, SERPINB8, SERPINE2, SET, SFXN4, SH2D3C, SIGLEC5, SKAP2, SLC12A7, SLC1A4, SLC23A1, SLC2A9, SLC38A12, SLC39A7, SLC44A1, SLC4A2, SLC75A1, SLC7A5, SMIM20, SMYD2, SOD2, SORL1, SP100, SP8, SRC, SRI, ST14, STING1, STMN1, SUV39H1, SV2A, TBC1D2, TBL2, TBXA2R, TCEAL5, TDO2, TET2, TEX2, TF, TGM2, THBS1, TIGAR, TIMM9, TIMMDC1, TIMP3, TIPIN, TMEM143, TMEM205, TMEM263, TMOD2, TNFAIP2, TNFAIP8, TNFRSF1B, TNIP1, TNS3, TOM1, TOR1B, TPP1, TRAPPC6A, TRIM22, TXN, TXNDC17, UBE2R2, UPP1, USP46, USP7, UTP6, VAPA, VARS2, VAT1, VIM, VSIR, VTN, WDFY2, WDR27, WDR48, WDR82, YIPF5, ZBTB10, ZNF135, ZNF592

Column: pr4c00400_si_004.xlsx-SW480_vs_con-Gene_names
Genes (297): ACAD11, ACAT1, ADAMDEC1, ADAMTS13, ADGB, ADSS1, AGA, AKR1C2, AKR1C3, ALAS1, ALDOC, ANXA3, ANXA8, APOO, APOOL, ARPC1B, ASAH1, ATF6, ATP5IF1, ATP5PO, AURKA, AURKB, BAG4, BAIAP3, BANF1, BRF2, BTF3, C5AR1, CANX, CAPN15, CASP7, CBR3, CCDC85C, CCPG1, CD14, CD300A, CD63, CD99, CDC20, CEBPB, CHAF1A, CISD2, CLGN, COL6A1, COL6A2, COMP, COQ7, COQ8A, COX7A2, CPD, CRIP1, CRYBB1, CRYBG1, CTSB, CTSD, CTSG, CTSS, CYP1B1, CYP27A1, DACH1, DGKQ, DLST, DMKN, DNAJA2, DNMT1, DPYSL2, ECHDC3, ELANE, EMG1, EPB41L3, ERO1A, ERO1B, ETFDH, EXOG, FAM162A, FBP1, FBP2, FDFT1, FH, FLG, FMR1, FPGS, FSCN1, FTH1, FTL, GABARAPL2, GALM, GAR1, GBP2, GDF15, GID8, GPATCH3, GPNMB, GRK2, GSDME, GSN, GTF2A2, GTSE1, H2AC21, H2AX, H2BC18, HBA2, HEXA, HIBADH, HK2, HK3, HLA-DRA, HLA-DRB1, HLA-DRB5, HNRNPM, HSPA1B, HSPA5, HSPD1, HSPE1, HVCN1, HYAL3, ICAM1, IKZF1, IMMT, IMPA2, INA, IRAG2, IRF7, ITGAV, KDM3A, KDM5A, KGD4, KIAA1143, KIAA1217, KLHDC10, KPNA2, LACC1, LGALS3BP, LGALS9, LILRB4, LIMA1, LSP1, LYRM1, MAGEB2, MAGI3, MARCKS, MARK1, MAT2A, MAX, MCM6, MCTP1, MEF2D, MICAL1, MIF, MMACHC, MMP9, MOCS3, MRPL30, MRPL49, MRPS6, MS4A14, MT1X, MTCL2, MTF2, MTX2, MX1, NAIF1, NAMPT, NCOA2, NDC80, NDE1, NDRG1, NDUFA2, NDUFA5, NDUFA7, NDUFA8, NDUFAF3, NDUFAF4, NDUFB10, NDUFS1, NDUFS3, NDUFS4, NDUFS5, NDUFS8, NDUFV1, NDUFV2, NDUFV3, NES, NKAP, NOLC1, NPC2, NT5DC1, NUP62, NUPR1, OAF, P2RX7, P4HA1, P4HB, PABIR1, PBK, PDE1B, PDIA5, PDK1, PFKFB4, PHB1, PHC3, PLAUR, PLCH1, PLD3, PLEC, PLG, PLIN2, PLOD2, PLSCR1, PNO1, PNPT1, PPP1CC, PPP2R1B, PRC1, PRDX3, PRKCSH, PRMT1, PRXL2A, PSAP, PSEN1, PSMD7, PSME3, PTK2B, PTMA, PVR, PYCR1, RABIF, RALGAPA2, RAPGEF5, RASSF4, RPS26, RPS7, RPS8, RRM1, S100P, SCARB2, SDE2, SDF2L1, SDF4, SDHA, SDHB, SELENOH, SELPLG, SENP7, SERPINB9, SETD3, SFTPD, SFXN1, SH3PXD2B, SLC12A7, SLC2A3, SLC7A5, SLFN5, SMPDL3A, SNX17, SOD2, SORBS3, SP8, SPAG5, SQLE, SQSTM1, SRF, SSBP1, STARD7, STAT5A, TAB2, TDO2, TGFB1, TGM2, THBS1, TIMM10, TIMP1, TLE1, TMEM263, TMOD2, TNFRSF1B, TNS1, TOMM22, TRIR, TRPS1, TSPAN3, TXNIP, UPP1, UQCC2, UQCRC1, UQCRFS1, VDAC1, VIM, VN1R5, VTN, VWA5A, WARS2, WDFY2, WDR27, WWP2, ZNF706, ZNHIT2

Column: pr4c00400_si_004.xlsx-LoVo_vs_con-Gene_names
Genes (531): A1CF, A2M, ABHD14A-ACY1, ACAD11, ACADM, ACAT1, ACAT2, ACO2, ACSL4, ADA, ADA2, ADAM9, ADAMTS13, ADAMTSL4, ADGB, ADSS1, AGA, AGO1, AGPAT5, AGT, AGTRAP, AHNAK, AHNAK2, ALDH1B1, ALG3, ALOX5, ALOX5AP, AMPD3, ANKS1A, ANO6, ANP32A, ANXA2, ANXA3, ANXA4, ANXA6, ANXA8, APBB1IP, APLP2, APOA1, APOB, APOE, APP, ARHGAP12, ARL8A, ASAH1, ASRGL1, ATF6, ATP2B1, ATP5MC1, ATP6AP2, ATP8B4, AZU1, B2M, BAIAP3, BANF1, BASP1, BCAR1, BCKDHB, BCL2, BDH2, BIN2, BLVRB, BRD3, C12orf43, C4B, C5AR1, C6orf47, CALR, CALU, CARHSP1, CBR3, CCDC88A, CCL5, CCR1, CCT6B, CD109, CD209, CD38, CD44, CD58, CDK5RAP2, CDKN1A, CEBPG, CEP135, CFD, CGN, CHI3L1, CIB1, CISD2, CKAP4, CKB, COL1A1, COMP, CORO2A, COX6C, COX7A2, COX7C, CPD, CPEB2, CPM, CPVL, CREG1, CRELD2, CRIP1, CRYBB1, CRYBG1, CSTA, CTNNB1, CTNND1, CTSB, CTSC, CTSD, CTSG, CTSL, CTSS, CYB5A, CYB5R2, CYBB, CYP27A1, CYTH4, DBN1, DCXR, DDT, DGKQ, DGLUCY, DHPS, DHRS12, DHX58, DMKN, DNASE2, DOP1B, DOT1L, DPYD, DPYSL2, DRAP1, EBI3, ECHDC3, ECM1, EEF1A2, EGFL7, EHD1, EIF4A3, EIF4E2, ELANE, EMG1, EMILIN2, ENDOD1, EPB41L1, EPHX2, EPSTI1, ERCC2, ERO1B, ERP29, ETFDH, EYA3, F11R, F2, FADS2, FAM162A, FAM193B, FAR1, FBXO6, FCGR1A, FCGR2C, FCGRT, FDFT1, FGB, FLG, FMNL1, FN3K, FOSL2, FPGS, FRMD5, FRRS1, FSCN1, FTH1, FTL, FUCA1, FUCA2, GALC, GALM, GANAB, GBP1, GBP2, GEMIN2, GGCX, GHDC, GLG1, GLT8D1, GLUL, GNA15, GNE, GNS, GOLPH3L, GORASP2, GPNMB, GSN, GTPBP2, GUSB, HABP2, HADHA, HBA2, HBB, HCK, HDAC5, HEXA, HEXB, HGFAC, HIP1, HIVEP3, HLA-DRA, HLA-E, HMGCS1, HOMEZ, HP1BP3, HSDL2, HSPA1B, HSPA5, HSPB1, HSPE1, HVCN1, IAH1, ICAM1, IDH1, IFIT2, IFT27, IGFBP3, IKZF1, IL1B, INA, IQGAP2, IRF2BPL, IRF7, ITIH2, ITIH3, ITIH4, JCAD, JUN, JUNB, JUND, KANK3, KCTD10, KDM2B, KDM5A, KIAA0319L, KIAA0930, KIAA1217, KLHDC10, KLHL33, KMT2A, KPNA2, KRT10, KRT2, KY, LAMA4, LAMP2, LAMTOR1, LCP2, LDHD, LGALS3BP, LILRB2, LILRB4, LIMA1, LMAN1, LMNA, LPL, LRCH1, LRP1, LRP8, LRPAP1, LRR1, LTA4H, LTV1, LYRM1, MAFF, MAGEB2, MAGI3, MAML2, MANBA, MANF, MAP3K7, MAP4, MAP4K1, MARCHF7, MBP, MCEMP1, MCTP1, METTL15, MIF, MLXIPL, MMP9, MOCS3, MPC1, MPI, MRC2, MRPL30, MRPS10, MS4A14, MTF1, MTF2, MTSS1, MUC16, MYADM, MYDGF, MYH4, MYO1E, NAMPT, NCF2, NCOA2, NDRG1, NDRG3, NDUFA2, NDUFA8, NDUFB1, NDUFS3, NDUFS4, NDUFS5, NDUFS8, NDUFV2, NDUFV3, NEK6, NES, NF2, NFKB1, NFKB2, NHERF1, NHSL2, NIBAN2, NOA1, NOB1, NOD1, NOTCH2, NPC2, NRP1, NUCB2, OASL, OBSCN, OCIAD2, OLIG2, P2RY2, P3H3, P3R3URF-PIK3R3, P4HA1, P4HB, PABIR1, PAK4, PCGF5, PDCD4, PDE1B, PDIA4, PDIA5, PDK1, PFDN2, PFKFB4, PHACTR3, PHF11, PHLDB1, PHPT1, PHYH, PIK3AP1, PIPOX, PLCB2, PLCH1, PLD3, PLEC, PLEKHO2, PLIN2, PLXDC2, PLXND1, PNKD, POLR2K, POR, POSTN, POU2F1, PPIL3, PPP1R12A, PPP1R18, PPP2R1B, PRAM1, PRDX5, PRDX6, PRMT1, PRSS1, PRSS12, PRTN3, PRXL2A, PSEN1, PSMB5, PSME3, PTGS1, PTGS2, PTK2B, PTPN1, PTPRE, PUM1, QPRT, RAB11FIP1, RAB20, RAB34, RAB3D, RAB44, RAB7B, RABAC1, RABIF, RALGAPA2, RAPGEF5, RASA4B, RCHY1, RCSD1, RELB, RFTN1, RIDA, RIGI, RIN3, RIPK2, RNASET2, RPL19, RPL35, RPP30, RPS5, RSAD2, RUFY1, RUFY2, S100A10, S100A8, S100A9, S100P, SAR1A, SCD, SCP2, SCPEP1, SDC4, SDE2, SDF4, SDHB, SEC22B, SELPLG, SEMA4A, SENP7, SERPINB8, SERPINE2, SET, SFT2D2, SFXN4, SGTB, SH2D3C, SH3BGRL, SIRPB1, SKAP2, SLC12A7, SLC17A5, SLC1A4, SLC23A1, SLC38A12, SLC44A1, SLC4A2, SLC75A1, SLU7, SMYD2, SOD2, SORL1, SP8, SPAG5, SQLE, SRC, SRI, ST14, STAT1, STING1, STMN1, SULT1A1, SURF1, SUV39H1, SV2A, TACC2, TAX1BP1, TBC1D2, TBL2, TDO2, TECPR2, TET2, TEX2, TGFBI, TGM2, TGOLN2, THBS1, TIGAR, TIMP1, TIMP3, TLE1, TLN2, TLR2, TMEM205, TMEM263, TMOD2, TMX2, TNFAIP2, TNFAIP3, TNFAIP8, TNFRSF1B, TNIP1, TNS1, TNS3, TP53I3, TPP1, TRAPPC6A, TRIM14, TRIP13, TRPS1, TXN, TXNDC5, TXNIP, TYMP, UBASH3B, UBE2C, UBL5, UNC93B1, UPP1, USF1, UTP6, VAT1, VIM, VSIR, VTN, WDFY2, WDR27, WRNIP1, ZC3H12D, ZMIZ1, ZNF217, ZNF706

Column: pr4c00400_si_004.xlsx-SW620_vs_con-Gene_names
Genes (445): A1CF, A2M, ABCA2, ABHD14A-ACY1, ACAD11, ACADM, ACAT2, ACSL1, ACSL4, ADA, ADAM9, ADAMTS13, ADAMTSL4, ADSS1, AGA, AGT, AGTRAP, AHNAK, AHNAK2, AKR1C2, AKR1C3, ALDH1B1, ALDH7A1, ALOX5, ALOX5AP, AMPD3, ANKS1A, ANO6, ANP32A, ANXA2, ANXA3, ANXA4, ANXA6, ANXA8, APBB1IP, APLP2, APOA1, APOB, APOH, APP, ARL8A, ARPC1B, ASAH1, ASF1B, ASRGL1, ATF6, ATP2B1, ATP6AP2, AZU1, BAIAP3, BASP1, BCAM, BCAR1, BDH2, BIN2, BKGD, BLVRB, BRD3, C6orf120, CALR, CBR3, CCDC88A, CCL5, CCR1, CD109, CD209, CD38, CD44, CD99, CDKN1A, CEBPA, CEP135, CFD, CGN, CHI3L1, CIB1, CISD2, CKAP4, CKB, CLGN, CLIC6, COL1A1, COMP, COX6C, COX7A2, COX7C, CPD, CPEB2, CPQ, CR1, CRABP1, CREG1, CRIP1, CRYBB1, CRYBG1, CSRP1, CSTA, CTNND1, CTSB, CTSC, CTSD, CTSG, CTSL, CYB5A, CYBB, CYP27A1, DAP, DBN1, DCXR, DGKQ, DHRS12, DHX58, DMKN, DMRTA2, DNAJC15, DNASE2, DOT1L, DPYSL2, EBI3, ECHDC3, ECM1, EEF1A2, EGFL7, EHBP1L1, EIF4A3, EIF4E2, ELANE, EMG1, ENDOD1, EPB41L1, EPHX2, EPPK1, EPSTI1, ERCC2, ERO1B, EYA3, F11R, FADS2, FAM162A, FAM193B, FASN, FCGR1A, FCGR2C, FCGRT, FDFT1, FDPS, FGB, FMNL1, FN3K, FOSL2, FRRS1, FSCN1, FTH1, FTL, FUCA1, FUCA2, GALM, GANAB, GBE1, GBP1, GBP2, GFPT2, GGCX, GGT1, GLUL, GNA15, GOLPH3L, GPA33, GPNMB, GPX1, GPX4, GSN, GTF2A2, GTPBP2, GTSF1, GUSB, H1-10, H1-5, HBA2, HCK, HEXA, HGFAC, HIVEP3, HK3, HLA-DRA, HLA-E, HMGCS1, HMOX1, HOMEZ, HP1BP3, HSD17B7, HSDL2, HSPA1B, HSPE1, HVCN1, HYAL3, IAH1, ICAM1, IDH1, IFI44L, IFIT1, IFIT2, IFIT3, IGFBP3, IKZF1, IL16, IL1B, INA, IRF2BPL, IRF7, ITGB1, ITGB7, ITIH2, ITIH3, ITIH4, JCAD, JUN, JUNB, JUND, KANK3, KDM2B, KDM4B, KDM5A, KIAA1217, KLHL33, KMT2A, LAMA4, LAMTOR1, LCP2, LDHD, LGALS3BP, LILRB2, LILRB4, LIMA1, LMAN1, LMNA, LPL, LRP1, LRP8, LRR1, LSP1, LYRM1, LYZ, MAFF, MAGEB2, MAGI3, MAML2, MAP4K1, MARK1, MAX, MBP, MCEMP1, MCM6, METTL15, MIF, MLXIPL, MMP9, MOCS3, MPC1, MPI, MRC2, MRPL30, MRPS10, MTCL2, MTF1, MTSS1, MUC16, MVP, MX1, MYH4, NAMPT, NCOA2, NDRG1, NDRG3, NDUFA2, NELFE, NES, NFKB1, NHERF1, NHSL2, NIBAN2, NIP7, NKAP, NOA1, NOD1, NOS3, NPC2, NRP1, NUCB2, OBSCN, OCIAD2, OLIG2, P2RY2, P3H3, P3R3URF-PIK3R3, P4HA1, P4HB, PABIR1, PALM, PCM1, PDE1B, PDIA5, PDK1, PECR, PFKFB4, PHACTR3, PHF11, PHYH, PIK3AP1, PIK3R2, PIPOX, PLCB2, PLCH1, PLD3, PLEC, PLIN2, PLOD2, PLXDC2, PNKD, POLR2K, POR, POU2F1, PPP1R18, PPT1, PRAM1, PRDX5, PRDX6, PRKCSH, PRKRIP1, PRMT1, PRSS12, PRTN3, PRXL2A, PSAP, PSAT1, PSME3, PTGS1, PTK2B, PTPN1, PTPRE, PTPRF, PUM1, PYCR2, QPRT, RAB34, RAB3D, RAB44, RALGAPA2, RAPGEF5, RASA4B, RCSD1, RDH14, RFC1, RFTN1, RIDA, RIN3, RIPK2, RNASET2, RPS5, RPS7, RSAD2, S100A10, S100A8, S100A9, S100P, SAR1A, SCD, SCP2, SCPEP1, SDF4, SDHB, SELENOH, SELPLG, SEMA4A, SENP7, SERPINB8, SERPINE2, SET, SFXN4, SGTB, SH2D3C, SKAP2, SLC12A7, SLC1A4, SLC23A1, SLC2A9, SLC38A12, SLC39A7, SLC44A1, SLC4A2, SLC75A1, SLC7A5, SMYD2, SOD2, SP8, SRC, SRI, ST14, STING1, SULT1A1, SV2A, TAB2, TBC1D2, TBL2, TDO2, TET2, TEX2, TGM2, TGOLN2, THBS1, TIGAR, TIMP1, TLE1, TLR2, TMEM205, TMEM263, TMOD2, TMX2, TNFAIP3, TNFAIP8, TNFRSF1B, TNS1, TNS3, TRAPPC6A, TRIM14, TRIM22, TRPS1, TXN, TXNDC5, TYMP, UNC93B1, UPP1, USP7, UTP6, VAT1, VIM, VSIR, VWA5A, WDFY2, WDR27, ZKSCAN1, ZMIZ1, ZNF135, ZNF292, ZNF706

Column: pr4c00400_si_004.xlsx-tumors_vs_con-Gene_name
Genes (290): A2M, ABHD14A-ACY1, ACAT2, ACSL4, ADA, ADAMTSL4, ADSS1, AGT, AHNAK, ALDH1B1, ALDH7A1, ANO6, ANP32A, ANXA2, ANXA3, ANXA8, APLP2, APP, ARPC1B, ASAH1, ATP2B1, ATP5IF1, AZU1, BASP1, BCAM, BCAR1, BDH2, BIN2, BKGD, BLVRB, C4B, CALR, CBR3, CCDC88A, CCL5, CCR1, CCT6B, CD300A, CDKN1A, CEBPA, CFD, CGN, CHI3L1, CIB1, CISD2, CKAP4, CKB, COL1A1, COMP, COX7A2, COX7C, CPD, CRABP1, CRIP1, CRYBB1, CRYBG1, CTSB, CTSC, CTSD, CTSG, CYB5A, CYP27A1, DAP, DBN1, DCXR, DDT, DHRS12, DHRS7, DHX58, DNASE2, DOT1L, DPYSL2, EBI3, ECHDC3, EEF1A2, EGFL7, EIF4A3, EIF4E2, ELANE, EPB41L1, EPHX2, EPPK1, ERCC2, ERO1B, EYA3, F11R, F13A1, FADS2, FAM162A, FAT1, FBLN1, FCGR2C, FCGRT, FDFT1, FGB, FLG, FMNL1, FN1, FN3K, FSCN1, FTH1, FTL, FUCA1, GALM, GBP1, GBP2, GEMIN2, GORASP2, GPNMB, GSN, HBA2, HBB, HEXA, HIBADH, HIVEP3, HK3, HLA-DRA, HLA-DRB5, HMGCS1, HOMEZ, HRNR, HSD11B1, HSPA1B, HSPE1, HVCN1, HYAL3, IAH1, IFI44L, IFIT2, IFIT3, IKZF1, IMP3, IRF7, ITIH2, ITIH3, ITIH4, JUN, JUNB, JUND, KDM2B, KDM5A, KLHL33, KRT14, LAMA4, LCP2, LDHD, LGALS3BP, LILRB4, LIMA1, LMAN1, LMNA, LPL, LRP1, LRP8, LSP1, LZIC, MAGEB2, MANF, MAP4K1, MARK1, MAX, MCEMP1, MCM6, MIF, MLXIPL, MOCS3, MPC1, MPI, MRC2, MRPL30, MRPS10, MTF1, MTF2, MTSS1, MVP, MYH4, NAP1L1, NCAM2, NCOA2, NDOR1, NDRG1, NDRG3, NDUFA2, NDUFA8, NHERF1, NIP7, NPC2, OLIG2, P2RY2, P3H3, P4HA1, P4HB, PALLD, PALM, PDIA5, PDK1, PFDN2, PFDN6, PHACTR3, PHYH, PIK3AP1, PIPOX, PLCH1, PLD3, PLEC, PLIN2, PLXDC2, PNKD, POLR1F, POLR2K, PPIL3, PPP1R18, PPT1, PRAM1, PRDX5, PRDX6, PRKCSH, PRMT1, PRXL2A, PSME3, PTK2B, PTPRE, PTPRF, PUM1, PYCR2, QPRT, RAB3D, RAB44, RALGAPA2, RFTN1, RIDA, RIGI, RIN3, RIPK2, RNASET2, RPL18A, RPS26, RUFY2, S100A10, S100A8, S100A9, S100P, SCD, SCRN1, SDF4, SDHB, SERPINB8, SET, SFXN4, SH2D3C, SKAP2, SLC38A12, SLC39A7, SLC4A2, SLC7A5, SMYD2, SORL1, SP8, SRI, ST14, SV2A, TBC1D2, TBL2, TGOLN2, THBS1, TIGAR, TIMM9, TIMP3, TMEM143, TMEM205, TMEM263, TMOD2, TNFAIP8, TNFRSF1B, TNS3, TPP1, TRAPPC6A, TRIM22, TTN, TXN, TXNDC5, TYMP, UBE2R2, UNC93B1, VAT1, VIM, VSIR, VTN, WDR82, YIPF5

Column: pr4c00400_si_007.xlsx-Tancer_red-ACTR1A
Genes (132): ADSS2, AHSA1, ALDH16A1, ALDOC, ALOX5, ARHGAP18, ARL6IP5, ATP6V0D1, ATP6V1G1, BCS1L, C2, CALU, CAPN2, CASP7, CBR3, CBX4, CELF2, CGN, CLGN, COQ8A, COTL1, CPSF3, CRYBG1, CSTF2, CSTF3, CXorf38, CYB5R1, CYP27A1, DAGLB, DDHD2, DERL1, DISC1, DNAJB1, ECM1, EDC4, EIF3B, EIF3D, ELANE, EML3, ERLIN1, FTSJ1, FUBP1, GALNT2, GOLM2, GPNMB, GPX7, H6PD, HADHA, HADHB, HK3, HSD17B4, HSP90AB1, HSPA9, HSPD1, IPO5, ITGA5, KDM3A, KPNA2, LAMP2, LGALS3BP, LMBRD1, MAT2B, MICAL1, MRPS28, MRPS9, MTA1, NDUFB6, NOP58, NOSIP, NUFIP2, NUMB, NUP50, OGFOD1, OSBPL8, P4HA1, PDIA5, PDK1, PHACTR2, PHLDB1, PLD3, PLOD2, PPIB, PPIC, PQBP1, PRKAR2B, PSME1, QARS1, RAB7B, RASA4B, RBM17, RCC2, RRP1B, RTF1, SCIN, SDE2, SDF2, SEC24C, SEC61B, SEMA4A, SETD3, SLAIN2, SMG9, SMNDC1, SNF8, SNRPA, SNX17, SNX20, SSR1, SUGT1, TAB2, TAF7, TELO2, TGOLN2, TLE1, TOLLIP, TRIM4, TRPS1, TSPYL5, TXNL1, UBFD1, UQCRQ, VARS1, VASP, WAC, WBP2, XRCC5, YBX3, ZC3H13, ZEB2, ZMIZ2, ZNF512, ZNF706

Column: pr4c00400_si_007.xlsx-metastatic_black-ACSL1
Genes (126): ADA, ADAM9, AGA, AGPS, AGTRAP, ALOX5AP, ANXA4, ANXA6, AP5M1, APBB1IP, ARHGAP12, ARID1B, ASAH1, ATP13A1, ATP2B1, ATP6AP2, BRD8, CAST, CCDC88A, CD209, CD4, CPD, CPM, CPVL, CREG1, CTSD, DDX10, DHPS, DNASE2, EIF3M, EMILIN2, ENDOD1, EPDR1, ERP29, FBN2, FUCA1, GALM, GALNS, GBA1, GDI1, GLUL, GMEB2, GNA13, GNA15, GNS, GPX1, GSN, GSTO1, GUSB, HEXB, HIP1, HIVEP3, HLA-A, HNRNPLL, HSD17B12, HSPA1B, IGF2R, IQGAP2, ISOC1, ITGB7, KCTD12, LAMP1, LBR, LGALS8, LONP2, LRP1, LRRFIP2, LSP1, LTC4S, MAD2L1, MAP1S, MLKL, MLXIPL, MMP9, MYADM, NADK, NAGLU, NCEH1, NCF4, NECTIN2, NFX1, NKAP, OCIAD2, PDLIM7, PGRMC2, PNKD, POR, PRSS12, PTGS1, PTK2B, RASAL2, RNF213, RRBP1, RUNX2, SDF4, SF3A2, SIGLEC1, SLC38A10, SMARCA5, SMARCE1, SNX9, SRSF11, STIM1, STUB1, SURF1, TAPBPL, TBC1D2, TBL2, TCF12, TGM2, TJP2, TLE3, TLN1, TMED8, TMEM63A, TMX4, TP53I3, TPMT, TRIM14, TSC1, TWF2, UAP1L1, VPS26A, ZC3HAV1L, ZMYND8, ZNF318

Column: pr4c00400_si_008.xlsx-ME_DEPs-Gene_name
Genes (112): ACADM, AHNAK, ANXA4, APBB1IP, ARHGAP12, ASAH1, ATP6AP2, CALU, CARD9, CARHSP1, CBR3, CCDC88A, CCL5, CD109, CD38, CD44, CDK16, CEP170B, CKB, CNBP, CORO2A, CPD, CPVL, CREG1, CRYBG1, CTSD, DBN1, DHPS, DNMT1, DOP1B, ECM1, EMILIN2, ENDOD1, EPB41L1, FBN2, FBP1, FGR, FUCA1, GALM, GBA1, GLT8D1, GNA15, GNS, GUSB, H1-0, HABP2, HDAC5, HGH1, HP1BP3, HSPG2, IDH1, IKBKE, ITM2C, JCAD, JUNB, JUND, KBTBD11, KCTD12, KMT2A, LENG8, LGALS3BP, LONP2, MAD2L1, MDC1, MLXIPL, MTR, MYO1F, NADK, NAGLU, NCK2, NFX1, NPC2, NR2F6, OLIG2, PHLDB1, PLCB2, PLEC, PLEK, PNKD, POR, PRAM1, PRSS12, PTGS1, PTK2B, QSOX1, RAB3D, RASA4B, RBM34, RPL7A, RRAS, RXRA, SAMHD1, SASH1, SCPEP1, SHC1, SLC38A12, SLC4A7, SP3, SURF1, TBL2, TCF12, TGM2, TGOLN2, TIMP1, TMX2, TP53I3, TRIM14, TRIM38, WDR91, ZC3HAV1L, ZMIZ1, ZNF318
